Paper: PMC7756081
Source: Rummagene, which extracts columns of genes from supplementary tables. Genes are given as human symbols even where the study used another organism, and not in the table's order.

Column: DataSheet_1.csv--infiltrates; DataSheet_2.csv--infiltrates
Caption: with 20 and 7 markers in HCC and LUAD, respectively ( Figure 7H and **Supplementary Table S1**)  Click here for additional data file
Genes (24): C3AR1 FOXP3 FCGR3B CSF1R FPR1 CD84 MS4A4A CD68 CD19 S100A12 CCR8 CD86 KIR3DL3 CD8B SIGLEC5 CSF3R FCRL2 CEACAM3 TBX21 CD209 NCR1 CD8A MS4A1 CD163
